Paper: PMC8340374
Gene lists read by software from the paper's tables and supplementary files (Rummagene). Names were converted to human gene symbols, whatever the organism studied; row order is not kept.

Column: 12864_2021_7881_MOESM8_ESM.xlsx-Sheet1-Unnamed_1
Caption: Cytoscape. For the thirty common lncRNAs in longissimus dorsi, we detected 21 cis and 26**8**  Additional file 8. Supplementary Table S8. Cis- and trans-target genes predicted to be regulated by 30 commonly expressed lncRNAs in longissimus dorsi tissue-specific expression (tissue-specific), skeletal muscle module (magenta module) and DE-lncRNAs of longissimus dorsi (LD_DE-lncRNAs)
Genes (8): CUEDC1 EIF2B3 GARIN4 MAP2K6 METTL21C PPIP5K1 PYCR3 WDR91

Column: 12864_2021_7881_MOESM8_ESM.xlsx-Sheet1-Unnamed_2
Genes (7): CCNQ DNAAF4 EEF1D HPN JOSD2 TPP2 TSPAN7

Column: 12864_2021_7881_MOESM5_ESM.xlsx-Heart-Unnamed_1
Caption: = 1177 and the fewest tissue-specific lncRNAs present in the gastrocnemius muscle (N = 2**5**)  Additional file 5. Supplementary Table S5. Cis and trans target genes predicted to be regulated by tissue-specific and commonly expressed lncRNAs in 7 tissues (gastrocnemius muscle, longissimus dorsi, heart, liver, spleen, lung and kidney) in WT pigs
Genes (35): ACOD1 ACOT7 AHNAK2 ANP32E ATCAY CCNB2 CCR7 CKAP2 CLDN8 CLEC5A CLSTN2 CRK CRYL1 DCLK3 EDRF1 HELZ HOXA4 HSD17B13 IDUA IGF2BP1 IGSF8 IL18R1 IRF2 NDUFAF6 NFKBIL1 OTOA PNMA6F PRDM15 RBL1 SARAF SCARB2 SERTAD2 WDR12 ZAR1L ZNF648

Column: 12864_2021_7881_MOESM5_ESM.xlsx-Heart-Unnamed_2
Genes (53): AFTPH ANKRD13A ANP32B ARMC6 ASF1B BARX2 C2CD2 CCR9 CD248 CDCA4 CIBAR1 CLN5 COL15A1 DNAJC30 DPP6 ENPP1 FASTKD4 FBP1 HAAO IFT22 IFT88 IGSF6 ITIH5 KCNJ10 LRRC75A LRRC8D MBOAT2 MED23 MROH8 MRPL32 MYO1C MYO1F NDUFA6 PDE2A PSMA1 RRM2B SEMA4A SLC25A48 SLC7A5 SOCS1 ST3GAL1 STXBP6 TBX1 TMEM60 TMEM74 TP53INP1 TRAF3 UROS VAPB WASF3 WDR12 ZCCHC14 ZNF12

Column: 12864_2021_7881_MOESM5_ESM.xlsx-Heart-Unnamed_5
Genes (9): CDKN1A CHMP4C DDAH1 DMRTA1 GPR35 LDHD MYH4 PADI2 SPECC1

Column: 12864_2021_7881_MOESM5_ESM.xlsx-Liver-Unnamed_1
Genes (38): ABCA5 ACADS AGPAT5 ALDH1A3 ARHGAP42 B4GALT3 BCLAF1 CALY DCST2 DHTKD1 EFNA4 EIPR1 GCK GSTZ1 LGALSL LUC7L OST4 OSTM1 P4HA1 PATE1 PDE6A PDE6D PPP6R1 PRMT7 PYM1 SEC14L5 SF3B3 SNCB SNX7 SNX9 ST7L TMEM231 TNFSF18 TNN TPST2 USP44 WDR4 ZFAND3

Column: 12864_2021_7881_MOESM5_ESM.xlsx-Liver-Unnamed_2
Genes (41): BTBD9 CCNK CDHR2 CEBPG CERS2 COMP CSTF2 CXCR5 FARS2 FMOD FUOM GATA5 HAND2 HCFC1 HSPBP1 INSM1 KCTD19 KIAA0040 LDB3 LENEP LSM14B MTARC2 POLD2 PPL PTGIS RAPGEF6 RNF128 SAMD15 SEMA4G SLC6A2 SMTNL1 SPPL3 TBX5 TMEM214 TMEM41B TPCN1 TRIP13 TTF2 UPF2 USPL1 XKR5

Column: 12864_2021_7881_MOESM5_ESM.xlsx-Liver-Unnamed_5
Genes (30): ACTN2 BHLHE40 CCL2 CELSR1 DTNB DUSP8 FGF13 GM2A HBB HERC6 HSPB7 HTRA1 ISG20 MMD MMP7 MORN4 NR4A1 NUP62CL P2RX6 PIM3 PLP1 PRAP1 RHBG SERPINB2 SHISAL1 SLC43A1 SMPX TM4SF20 UCHL1 ZC3H12A

Column: 12864_2021_7881_MOESM5_ESM.xlsx-Spleen-Unnamed_1
Genes (57): ACE ACRBP ACSS3 AIFM2 ANXA2 ARHGAP27 ARL4C BMP8A CCSER1 COL20A1 CYB5R1 DENND5A DESI1 DHCR7 DSG3 EIF2D FARS2 FLYWCH2 FOXO3 GORAB HFM1 HSD3B1 IFT140 ITGAX MAMLD1 MBIP MMP25 NENF NHLRC1 NOD1 NR0B1 NSMF NUDT4 PLCB4 PLXNC1 PRPH2 PTAR1 RASA3 REEP3 RERGL RNF222 RPL23 SDC1 SEPTIN7 SLC26A2 SPHK2 SPRY2 TCEAL3 TENT5A TNS3 TRAPPC13 TRMT1 TTYH3 USP24 VILL ZNF180 ZSCAN16

Column: 12864_2021_7881_MOESM5_ESM.xlsx-Spleen-Unnamed_2
Genes (40): AGTPBP1 ATP2C1 ATP6V1C1 BACE2 BCL10 CD34 DYRK3 ENO4 ESYT2 FASTKD4 FGF12 FOXA2 GCNT4 GIMAP1 IQCE KDM1B LUZP1 LYRM4 MARCKS MED21 MESP1 MRPS24 NAA50 NDUFA5 NT5DC3 PABPC4 PBLD PDXK PMM1 PRXL2A RPL13A SLC22A5 TASOR2 TLCD5 TMEM134 TYSND1 UBL3 ZMIZ1 ZNF174 ZNF579

Column: 12864_2021_7881_MOESM5_ESM.xlsx-Spleen-Unnamed_5
Genes (35): ADAMTS12 ALOX5 APLNR APOBR C1QTNF1 CAVIN2 CD248 CD274 CKMT2 COL26A1 CP CPB1 CR2 FAM111A FCRL1 FCRL4 GYPA HERC6 HTRA3 KLHL14 LHFPL3 LRRK2 MYH7 NPPA OLIG1 PPBP PXDN RGS2 RHEX SAMSN1 SPON1 STAB2 TSPAN7 USP18 VXN

Column: 12864_2021_7881_MOESM5_ESM.xlsx-Lung-Unnamed_1
Genes (42): A1BG ADPRH ARMC8 CALHM5 CASQ1 CDKN2AIP CHD9 CLDN9 CMPK1 COPS2 CRP DCSTAMP DLST DPPA5 ERGIC1 FOXJ1 GGTA1 HIC2 HOXA13 INSIG1 KPNA4 LGALS7 LMNA LRP6 LRPAP1 MAP3K4 MRI1 MSI1 PHF21A RPS6KA2 SANBR SESN1 SLC52A3 SLCO1A2 SNTB2 SPTLC1 STK25 SULF2 TRAF2 TRAP1 TSPAN32 WIPI1

Column: 12864_2021_7881_MOESM5_ESM.xlsx-Lung-Unnamed_2
Genes (42): BCL2L14 CD200 CD80 CDK18 CFAP43 CNFN COL13A1 CREB3L2 CRELD2 DDT DERL1 EPS15L1 EXOC7 FADD FANCF HAS1 LGALS4 MEX3A MPC1 MYL1 NEK2 NENF NKX2-3 NME6 OOEP PAQR3 PEX13 PEX16 PI4KA PLCXD2 PRTFDC1 RBPMS2 RNF7 SNRPB2 SYNE3 THAP11 TIMM22 USP2 UTP4 VEGFA WNT9B ZSCAN9

Column: 12864_2021_7881_MOESM5_ESM.xlsx-Lung-Unnamed_5
Genes (21): ALDH1L1 CAPSL CFAP90 CHST4 COL11A1 FABP6 FADS3 FBXO39 GRAP2 GRIK3 HDHD3 MGMT NECTIN1 PADI2 PHYHIP PIGR RGS22 RPS29 SLC22A8 TNS4 UNC5B

Column: 12864_2021_7881_MOESM5_ESM.xlsx-Kidney-Unnamed_1
Genes (57): AASDHPPT ACAA2 ACOT12 ADORA3 AZI2 B3GALT5 BLOC1S4 C8B CACNG5 CFL2 CLTRN CNN3 CTSD EDAR EP300 GAL3ST2 GMPPA GNAS GRK7 HEXD HSD17B12 IMPDH1 KCTD18 KRT39 LDAF1 LIMD1 MAP1LC3A MAP3K4 MTHFSD MYBPHL NCOA5 NHLH1 PCCA PHACTR3 PLPPR5 PREB RAP1GAP2 RBBP5 RFXAP RIPK4 RPL34 SLC28A2 SPHK1 STK25 STX1A TANK TEX36 TLE3 TM4SF5 TMEM109 TMEM140 UBE2R2 VEZF1 ZNF37A ZNF500 ZNF664 ZSCAN25

Column: 12864_2021_7881_MOESM5_ESM.xlsx-Kidney-Unnamed_2
Genes (53): ABHD11 ACYP1 AGBL3 AGPAT5 AIPL1 ATG10 B3GLCT BDKRB1 C8A CELSR2 CGREF1 CILK1 CRYBB1 CWF19L2 CXCL16 DYNC1H1 FAM131B FOS HERC3 INPP4B ITGAX KHSRP KIAA1549L LEF1 LITAF MX1 NCSTN NOL6 NT5DC3 NUS1 PDCD1 PHRF1 PLG PNMA8A PRPF19 PRPSAP1 PTPRC RPE SACM1L SEPTIN4 SIX6 SLC49A3 SMAD9 SPRED2 SPTSSA SRSF1 SUN1 TMEM132A TP53I3 TPM2 WDR72 WIPF1 ZNF438

Column: 12864_2021_7881_MOESM5_ESM.xlsx-Kidney-Unnamed_5
Genes (68): ABCA1 ABCC1 ACSL5 ADI1 ADPRHL1 AFMID ALAS2 ANGPTL4 BHMT2 CCL24 CD38 CD40LG CFI CRP DLK1 DOCK11 DOCK2 ELF5 FGB FGG FMC1 GLRX5 GLTPD2 GPR174 HAUS1 HBQ1 HES4 HSD17B13 IKZF3 IRF4 KCNMB1 LIF LOX LRRC51 MED13 MGAM MT1A MZB1 NFAT5 P3H2 PEBP4 PKIA PON3 PPARA PRRX1 PSAT1 PTAFR PTEN RAB31 RSPO3 SCT SFT2D1 SLC22A7 SLC34A3 SLFN11 SNAI3 SPP1 TAFA2 TASL TLR9 TMPRSS4 TTR TXN TYROBP UBE2L6 UQCC6 UROD USP40

Column: 12864_2021_7881_MOESM5_ESM.xlsx-Gastrocnemius_muscle_GM-Unnamed_1
Genes (34): ADD3 ARHGEF25 CCDC7 CDKN2A CLP1 CNN2 DDAH1 DDX56 DNAH8 ELAVL3 FLVCR2 GARIN3 GDF2 HDAC4 HK1 IDNK INCENP ITPRID1 MCM3 METTL17 MGMT MS4A13 MTHFD1 NGDN POLD3 PTPRE RAB26 RPF2 SLC7A1 TECTB TMEM163 TRRAP TUBAL3 UNC93A

Column: 12864_2021_7881_MOESM5_ESM.xlsx-Gastrocnemius_muscle_GM-Unnamed_2
Genes (31): AGPAT2 ANXA13 B4GALNT1 CSMD3 EGR2 HAVCR2 INTS6 KLHL30 LDHA LY96 NCBP3 NPC1L1 PKD1 POGLUT2 POMP RAPSN RASSF5 RNF141 SHANK2 SLC16A10 SLC25A41 SLC28A3 SMAD9 SPATA32 SRFBP1 SULT2B1 TFAP4 TSPAN18 ZNF140 ZNF653 ZNHIT6

Column: 12864_2021_7881_MOESM5_ESM.xlsx-Gastrocnemius_muscle_GM-Unnamed_5
Genes (50): ABITRAM ADAMTS2 AIG1 AKAP11 AKR1B1 ANTXR1 AQP7 ARMC12 ATF3 BICC1 CCDC3 CDC14B CIDEC CITED2 COL12A1 DDN DEFB1 DHCR24 DIXDC1 DKK2 DNAJB1 DRC1 DYNC1LI1 EIF2AK2 FMOD FREM2 GNG12 ITGB8 JUP KCNE1 KLF5 LAMC3 LGALS3BP MICAL2 MPZL1 MX2 MXRA7 MYBPC3 NEXN PCBD1 PLEKHA5 RFLNA SCAP SLC25A39 SPP1 STON2 TRARG1 VAV2 ZIC1 ZIC4

Column: 12864_2021_7881_MOESM5_ESM.xlsx-Longissimus_dorsi_LD-Unnamed_1
Genes (238): ADHFE1 AGGF1 AHDC1 AKAP10 ALDH4A1 ALOX12 AMZ1 ANAPC15 ANKFY1 APLF APMAP ASB2 ASCC1 ATP2A2 ATP6V1E2 ATPAF2 BANP BMP2K BNIP1 CABP2 CACNG4 CALHM4 CAPG CAPN2 CAPN3 CARS2 CASP2 CASTOR2 CCDC127 CCDC179 CCDC40 CCM2 CCN1 CDC7 CDK8 CDPF1 CENPV CEP295 CERK CIAO1 CIB1 CIRBP CLDN15 CLEC16A CNNM3 CREBBP CRTC2 CSNK1D CUEDC1 CYP27A1 DAPK3 DDX39B DELE1 DMKN DMTN DNAJB9 DPH1 DRC11L EBF4 EBPL EIF2B3 ELF1 EPG5 ETF1 EXOSC8 FAM193A FBH1 FBN3 FBXL5 FLOT1 FNTB FOXO6 GAR1 GARIN2 GARIN4 GARRE1 GATAD2B GJA8 GPR150 GPR3 GPRC5B GPT GSG1L GSTZ1 GTPBP3 H3-3A HARBI1 HEATR6 HEXIM2 HIF1A HOMER1 HYAL4 ICAM2 IFFO1 IL31RA IRF3 KATNB1 KIAA0040 KIF3A KLHDC4 KLHL27 KMT2B LGI4 LIMK1 LINS1 LRCH4 LRRC8A LYZ LZTS3 MAGT1 MANF MAP2K6 MAP6 MAPKAPK5 MBOAT4 MEIOSIN METTL21C MOB1A MPP2 MPZ MRPL20 MRPS2 MRPS6 MTCH2 MTDH MTERF3 MXD1 NCF4 NDUFA6 NDUFAF2 NEK4 NFYC NLRP5 NMT1 NOL9 NT5DC2 NTN1 NUP153 NUP54 NUSAP1 OSGIN1 OTUB1 PA2G4 PAQR3 PARP10 PATE1 PCBP4 PCNX3 PEX11G PIGB PIGC PIK3IP1 PIP4K2C PLCG1 PLK5 PLOD3 PPIP5K1 PPM1G PPY PRDX1 PRKCZ PRKRA PRR35 PRRG2 PRX PSMA3 PYCR3 RAB30 RCOR3 RDH16 RDH5 REEP5 REV3L RGL3 RILPL2 RLN3 RNF7 RPN1 SERTAD3 SLC12A7 SLC16A1 SLC16A3 SLC3A2 SMAD4 SMIM24 SNX32 SOX8 SPACA9 SPAG5 SPCS2 SPG7 SRL SRP68 ST6GALNAC2 STAT5A STEAP2 STRADB SUMO3 TAS1R2 TASOR2 TBC1D8 TBCE TERF2 TEX14 TEX19 TEX2 THOC3 TM9SF1 TMEM218 TMEM9 TPST1 TRABD TRAF7 TRAP1 TRERF1 TRMT10B TRNAU1AP TSPYL4 TTC19 TUFM U2AF2 UBE2V2 USP45 UTP25 VPS8 WDR91 YPEL3 ZC3H18 ZFAND3 ZFP36L1 ZFP91 ZMYND11 ZNF45 ZNF570 ZNF583 ZNF646 ZNF8 ZSWIM4

Column: 12864_2021_7881_MOESM5_ESM.xlsx-Longissimus_dorsi_LD-Unnamed_2
Genes (223): ABHD10 ACBD4 ACCSL ACSS1 ACTR3 ACY1 AMH AP5B1 ARHGEF25 ARID2 ASB10 ASPSCR1 ATOH7 ATP4B ATP5F1B ATP5F1D ATP7A AZI2 B9D2 BCAP31 BCL6B BCLAF1 BEND2 BOD1 BOLA3 BTBD9 C1QTNF4 CACNA2D2 CACNG1 CALML4 CCDC57 CCNC CCNQ CCNY CD7 CD79B CDADC1 CDAN1 CDC25C CDK7 CDKN1A CFI CHD3 CIITA CNNM4 COQ2 CRCP CRP CT55 CTRB2 CYGB DDIT4 DIO3 DNAAF4 DPH5 EEF1D EIF4H ELAVL1 ENOPH1 ERAP1 ERI3 ERMAP EXOC3L1 FAM168A FAR2 FBXO9 FKBP7 FLYWCH2 FNTA FOXJ1 GANC GAPDHS GLI3 GLT8D1 GMCL1 GNA12 GPI GRPEL1 HFM1 HHIPL2 HLX HMOX2 HNRNPD HOXA2 HPN HSDL1 HSPD1 IFITM5 IFNL1 IL9R INAFM1 INPPL1 INTS2 ITGB2 ITIH4 IZUMO2 JADE1 JAG2 JAGN1 JOSD2 KATNAL1 KDELR3 KIRREL2 LMF1 LONP2 LRR1 LRRC30 LRRN4 LY6E MATCAP1 MAX MED13 MED31 MISP3 MLXIP MOSPD3 MOV10L1 MRPL12 MRPS24 MRPS5 MSI2 MTR MYO1G MYOZ3 NABP1 NFIC NIPSNAP1 NUP42 PBRM1 PDCL2 PDZD9 PHC3 PITPNM1 PKD1 PLCG1 PLEKHG4B PLEKHG7 PLOD1 PLPP5 PPP1R26 PPP4R3B PRCD PRKAG3 PRKCSH PRMT1 PRP4K PSME4 PTP4A3 PUS3 PXT1 RAB11FIP3 RAB27A RAB42 RASGRP2 RBM15 RDH5 RFESD RNF150 RPH3AL RPL17 RRAGA RRP36 SARAF SCLT1 SCN4A SEC24D SEC31A SEMA4G SEMA5A SERTAD3 SH2B1 SH3GLB1 SLC12A2 SLC25A25 SLC25A6 SLC35G6 SLC40A1 SMKR1 SNRNP27 SPDYC SPOUT1 SPTBN4 ST3GAL2 STARD7 STX1B STX4 TBC1D9B TBP TCEAL3 TESK2 TFDP1 TIMM13 TLK2 TMED8 TMEM41B TMEM87A TOR2A TPP2 TRAF3IP2 TRAP1 TRNAU1AP TRUB1 TSPAN7 TTC1 UPF3B UPK3A UROS USP40 USP53 VGLL2 VWA1 WDR74 WDR82 WNK1 XPO4 YY1 ZBTB48 ZDHHC7 ZFYVE21 ZHX3 ZNF300 ZNF507 ZNF800

Column: 12864_2021_7881_MOESM5_ESM.xlsx-Longissimus_dorsi_LD-Unnamed_5
Genes (552): A2M AASS ABCA1 ABCA5 ABCA8 ABCC9 ACADM ACAT1 ACSM2B ACTC1 ACTR2 ACTR3B ADAM22 AGBL3 AGMAT AGPAT5 AGXT AKAP6 AKAP7 AKAP9 ALB ALCAM ALDH1L1 ALDH3B2 ALDOB ALPK1 AMN ANKH ANKRD50 ANO6 ANPEP ANXA8 AP4E1 APOC3 APRT AQP3 AQP4 ARHGAP29 ARHGAP5 ARID4A ARL14EP ARL5A ARMC12 ASAH1 ASGR2 ASS1 ATOSA ATP11B ATP8A1 ATP8A2 ATP8B1 ATRN ATRX AVPI1 B3GALNT1 B3GALT1 B9D2 BAG2 BDP1 BEND5 BHMT BLTP1 BMPR2 BNC2 BTBD1 BTBD8 BTG2 C18orf54 C1QA C1QB C1QC C21orf91 C2CD5 C3 C5orf24 C8G CALCRL CASD1 CASKIN1 CAST CAV2 CAVIN2 CAVIN4 CCDC110 CCDC160 CCDC186 CCDC88A CCDC91 CCL4 CCNT2 CCP110 CCPG1 CD14 CD36 CDC73 CDH15 CDH16 CDK2AP2 CDKN1A CEP120 CEP135 CEP350 CES1 CFP CHD9 CHN2 CHPF CHRNA9 CHURC1 CINP CIRSR CLDN12 CLDN2 CLDN3 CLINT1 CMPK2 CMYA5 CNTLN COA4 COPS2 COTL1 CPB2 CPEB2 CPED1 CRIM1 CSKMT CSRP3 CTDSPL2 CTNNBIP1 CYSLTR2 DACH1 DARS1 DCP2 DCUN1D1 DDI2 DDR1 DECR1 DENND4A DHRS13 DIXDC1 DLD DLK1 DMD DNAJC10 DNAJC28 DNTTIP2 DPEP1 DYNLL1 EBF1 EDEM3 EFEMP1 EFHD2 EFR3A EHHADH ELK4 ELOVL7 EML4 ENTPD2 EPC2 EPM2AIP1 EPSTI1 ERBIN ERCC6L2 ETAA1 ETFRF1 ETS2 F2 FABP1 FAM111A FAM13C FAM151B FAM180A FAM184B FAM222A FAM8A1 FARSA FASN FBN1 FBP1 FBXL4 FCHO2 FEM1C FER FETUB FGA FGB FGG FNBP1 FNDC3A FNDC3B FOS FOSL2 FOXJ1 FOXN2 FOXO1 FPGT FRMD4B FRYL FSD1L FTCD FXYD2 FYTTD1 GALNT1 GANC GHDC GHR GJB1 GLO1 GNAQ GNG12 GOLGA4 GPRASP3 GPX2 GPX3 GVQW3 GXYLT1 HAAO HAPLN3 HBB HCK HDAC9 HFM1 HIPK3 HIVEP2 HMCN1 HMGCS1 HNF4A HOXA9 HPD HPX HSD17B6 HSDL2 HYCC2 IDE IER5 IFI6 IFNGR2 IGF2 IGF2BP2 IL33 IL6ST INMT INSIG2 INTS6L ISG15 ITCH ITGB8 ITPR2 ITSN1 JADE2 KANSL1L KAT2B KBTBD13 KCNC1 KCNQ4 KLF6 KLHL30 KLHL33 KLHL41 KLK1 KPNA3 KRAS L3MBTL2 LAMP2 LATS1 LDAF1 LECT2 LGALS3BP LGALSL LGR4 LHPP LIMA1 LIN7C LMNTD1 LMOD3 LOX LRRC2 LSM2 MAGT1 MAMLD1 MANEA MAP3K7 MAP4K3 MAPK9 MASP1 MBNL1 MBNL2 MEF2C MET METRNL MICAL2 MICU3 MLF1 MMP11 MOCS1 MOCS2 MPDZ MPP3 MPP7 MT1A MTM1 MTMR9 MX1 MX2 MXI1 MYBPC1 MYBPH MYF6 MYH11 MYNN MYO9A MYOZ2 MYSM1 MZB1 N4BP2L2 NALF2 NDUFA5 NEDD4 NEK7 NFE2L3 NFKBIB NHERF1 NMD3 NMNAT2 NPR3 NR1D2 NR3C2 NR4A1 NRTN NT5DC1 NT5DC2 NUDT12 NUDT16 OAS2 OSBPL6 OSBPL8 OSGIN1 OXLD1 OXR1 P2RX5 PAIP2B PANK3 PARP12 PATJ PCGF5 PCK1 PCK2 PCMTD1 PDHX PDK1 PDZK1IP1 PFDN4 PFKL PHF3 PHGDH PHTF2 PIGN PIKFYVE PITX3 PJA2 PKN2 PLBD1 PLCB1 PLCD1 PLCL1 POLD4 PON3 POP7 PPARGC1A PPFIBP1 PPHLN1 PPP1R3A PPP2R3A PPP4R2 PRKACB PRRX1 PRSS23 PRSS36 PSTPIP1 PTPN4 PVALB PYCR1 PYGO1 QKI QPRT QSER1 QTGAL RAB10 RAB40B RALGAPA1 RARRES2 RASGEF1A RBM41 RBMS3 RBP4 RESF1 REXO4 RGS14 RHOQ RIF1 RNF217 RNPC3 ROS1 RRAD RRM2B RTN4R RXRG S100A2 SAA2 SAMD1 SAMTOR SASH1 SATB2 SCGB1A1 SCLT1 SCRN3 SDC4 SDSL SEL1L SEMA3C SEMA6D SERPINA1 SERPINC1 SERTM1 SETBP1 SHANK3 SIK1 SIM2 SLC22A8 SLC25A33 SLC25A36 SLC25A39 SLC25A46 SLC34A1 SLC36A4 SLC3A2 SLC46A3 SLC4A10 SLC4A3 SLC4A7 SLC5A12 SLC68A1 SLC6A18 SLC7A5 SLC7A8 SLC9B1 SLFNL1 SLK SLPI SMC5 SMCHD1 SMPDL3A SNX4 SOCS4 SP3 SP4 SPECC1 SPOPL SPPL2A SPRY3 SRXN1 SSPN STAG2 STAM2 STARD10 STK38L STMN1 SUCLA2 SUCLG2 SYNDIG1 SYT3 SYTL2 TAB2 TARBP2 TAT TEAD1 TECRL TEKT1 TERF1 TET2 TF TFAM THAP2 THBS4 TKT TLR3 TMEM100 TMEM106B TMEM123 TMEM132A TMEM140 TMEM220 TMEM47 TMF1 TMPO TNFRSF12A TOPBP1 TRIP11 TRPM7 TTC21B TTR TWF1 TWF2 TXLNB U2SURP UACA UBR2 UBR3 UBXN2A UCP3 UGT1A6 UPB1 USP18 USP25 USP45 USP8 VILL VIRMA VPS26A VTN WFDC1 WFDC2 WSB1 XIAP YTHDC2 ZBED5 ZBP1 ZBTB25 ZBTB26 ZBTB38 ZDHHC21 ZFAND2A ZFP62 ZFX ZFYVE16 ZHX1 ZIC3 ZIC4 ZNF12 ZNF248 ZNF25 ZNF275 ZNF280D ZNF292 ZNF326 ZNF43 ZNF570 ZNF593 ZNF638 ZNF654 ZNF84 ZRANB2
